Paper: PMC6498998
Source: Rummagene, which extracts columns of genes from supplementary tables. Genes are given as human symbols even where the study used another organism, and not in the table's order.

Column: oncotarget-10-2607.nxml--Gene
Caption: part of WNT pathway in CRC and was the top target gene with 27% (**3**)  Distribution of validated variants in signaling pathwaysAMER1APCARID1ABRAFFBXW7KRASMSH3MSH6MMR (MSH3*, MSH6, MSH2, PMS2, MLH1PIK3CASMAD4SOX9TCF7L2βR2TP53
Genes (13): KRAS, TP53, PIK3CA, TCF7L2, BRAF, MSH3, FBXW7, SOX9, APC, SMAD4, ARID1A, AMER1, MSH6
